Gene lists read by software from the paper's tables and supplementary files (Rummagene). Names were converted to human gene symbols, whatever the organism studied; row order is not kept.

Genes (77): POM121L12 UBR5 H3-3A CDK4 PRAMEF4 KPNA5 ZNF536 CBLB ST18 JAK2 DDX3X GNAQ MAP2K1 ATP6V1B2 KIT CCDC59 PARP4 SOS1 RAC1 PPP6C CTNNB1 SGK1 RB1 NFATC2 PDGFRA PTEN RGPD8 KDR SF3B1 ARHGEF17 ANAPC1 CDH1 C1QTNF6 NUP50 CCND1 EP300 TP53 KRAS PRH2 IFITM3 GNAS FGFR2 PSEN1 RASA2 MTOR IL2 GANC CDKN2A ARID2 SENP3 PTPN11 SERPINB2 KIF25 EGFR DOCK4 MET BRAF MED16 NOTCH2 TMEM200C GYPB HSP90AB1 NRAS STK4 WIF1 RPS15A TERT NF1 IVNS1ABP ATR MAP2K2 CBL SRRM4 HRAS SORD MYH9 PPIAL4G
Column: ccr-21-3344_supplementary_data_suppsd1.xlsx-Table_S2-Supplemental_Table_S2
Caption: Click here for additional data file

Genes (18): MYH9 H3-3A ANAPC1 GNAQ BCR KRAS CBL BRAF TRRAP HRAS NRAS CTNNB1 NF1 KIT TERT EGFR CBLB MTOR
Column: ccr-21-3344_supplementary_data_suppsd1.xlsx-Table_S5-Supplementary_Table_S5; ccr-21-3344_supplementary_data_suppsd1.xlsx-Table_S6-Supplementary_Table_S6
Caption: Click here for additional data file

Paper: PMC9359751
